Paper: PMC9062332 (part 1 of 2)
Gene lists read by software from the paper's tables and supplementary files (Rummagene). Names were converted to human gene symbols, whatever the organism studied; row order is not kept.

Column: mmc2.xlsx-Supplemental_Table_S1-Symbol
Caption: Supplemental Table S1
Genes (107): SLC20A1, SLC9A9, SLC35B1, ABCF1, SLC12A7, SLC38A7, SLC4A7, SLC44A2, ABCC1, SLC19A1, SLC35A3, SLC12A2, SLC30A7, SLC6A9, SLC39A10, SLC41A3, SLC35F1, SLC9A8, SLC2A10, SLC50A1, SLC1A4, SLC27A3, SLC2A6, ABCD3, SLC33A1, SLC44A1, SLC39A7, SLC12A6, SLC29A3, SLC25A4, ABCC5, SLC26A11, SLC9A7, SLC39A11, SLC12A9, SLC39A14, SLC17A5, SLC35B2, SLC25A3, SLC38A10, SLC27A4, SLC7A11, ABCC10, SLC12A4, SLC7A1, ABCB1, SLC25A20, SLC43A1, SLC18B1, SLC36A1, SLC5A6, SLC1A5, SLC30A6, SLC9A6, SLC1A1, SLC25A17, SLC30A5, SLC67A1, SLC35F6, ABCB7, SLC25A11, SLC1A3, SLC23A2, ABCE1, SLC35A1, SLC39A6, SLC35E2B, SLC39A1, SLC27A2, SLC35F2, SLC29A4, SLC2A8, SLC30A3, SLC38A1, SLC6A15, SLC35A2, SLC38A9, SLC38A2, SLC2A4, SLC25A22, SLC11A2, SLC35H1, SLC4A2, ABCB10, SLC16A1, SLC3A2, SLC25A10, ABCD1, SLC16A10, ABCB6, SLC2A1, SLC7A3, SLC20A2, SLC29A1, SLC36A4, SLC39A8, SLC25A6, ABCF2, SLC25A5, SLC39A3, SLC35E1, ABCC4, ABCD4, SLC29A2, SLC25A1, SLC7A5, SLC19A2

Column: mmc4.xlsx-Supplemental_Table_S3-display_name
Caption: Supplemental Table S3
Genes (1263): LSM4, MSMO1, RANBP9, EXOSC5, SEC61B, DARS1, SEC24C, TMED4, PPIH, DYNLL1, GFAP, PLXNB2, CNOT2, NDUFA13, RPL36, ATP6V1A, ZNF512B, IGSF8, DSP, YIPF3, CCDC93, RPP30, RER1, COPB1, RPS5, FBXO17, RAB11FIP1, MRPS18C, HLA-B, C1D, RAB1B, RCL1, ITGAV, YIPF5, PSMD11, RAB1A, FMR1, NDUFB1, ECPAS, VPS35, VDAC3, ATP1B3, MPC2, LAMTOR1, UQCR11, HSP90AA1, LTV1, PDCD4, SETD3, KDELR3, TIMM17B, OGDH, SYP, WAPL, ERI1, ANXA2, MVB12A, VRK1, EMD, MRPL53, SNAP47, ADAR, SLIRP, STXBP3, MRPS34, LIMA1, LSM14A, PTBP1, EIF2S1, THUMPD1, GTF2H1, TTI2, UQCRFS1, STAU1, ETFB, ACIN1, DNAJA2, DOCK1, FKBP4, EMC1, PHKB, STX5, SINHCAF, FLOT2, EPB41, COG2, DPH1, OCRL, VKORC1L1, KARS1, SEH1L, SEC24A, BCL2, MMGT1, VPS26C, ELP4, DERA, YWHAH, STOM, MAPRE1, PCYOX1, SACM1L, CCNB1, YWHAQ, VAPB, TMED2, RAB6B, PKMYT1, SMARCA1, PA2G4, ADD3, EIF3J, PTCH1, NELFE, RPL19, CNOT10, UTP18, PVR, ATXN2, MFGE8, AFG3L2, UTP23, VPS51, TRUB1, MLC1, RAB5B, LRP2, SPCS1, GOLGB1, APH1A, IRAK1, DYNC1LI2, TIMM44, ELP1, SMARCC2, SRPRB, ATP6V1B2, CEP170, CSNK1E, MANF, IPO4, CALU, TNPO1, SIGMAR1, XRCC1, VPS33B, AMFR, RPL27A, DYNC2H1, POLR3C, RPL10, EEF1E1, AP2A1, RC3H1, UBE2I, ARPC5L, SEC11A, DCAF13, MCM7, TP53BP2, GATAD1, GOLIM4, RPL28, TSLIG2, TLN1, UTP14A, HSP90B1, KMT2A, PUM2, DDX47, ANXA11, SCRIB, VAMP3, TMCO1, ZZZ3, DPH2, BAG6, SLC7A5, MPC1, GPAA1, TAF9B, SNRNP200, AP1M1, RAP1A, NEDD4, VBP1, OXA1L, KIFC1, KDELR1, NDUFB10, NAA15, AP2A2, MTA1, ATP6V1E1, CDC50A, PIGQ, NUP58, CANX, XRN1, BRD9, CAMLG, UTP4, DNAJB1, TIMM50, ZC3H13, UQCRH, JUP, RPF2, GTPBP1, EPB41L2, ING2, TOMM40, LRWD1, HSPE1, PAN3, ATF3, CDK5RAP2, STX16, TRAPPC6B, SACK1D, WDR5, MYL12A, COPS7A, RBM8A, RPL7A, TUBGCP3, RBM15, STX6, PPP1R8, ABCF1, POLR3F, MRPL1, PAFAH1B3, RPL10L, RPS23, FAM8A1, TOMM70, RPL18, DNAJC5, DDX52, MIA2, SLC2A8, RUVBL2, HADHA, RPS9, VDAC2, NDUFA8, AFDN, HEATR1, PFKFB3, NAA25, ATP1A3, GTF2E2, DPM1, CLASP2, ATP1A1, NUMA1, ORC4, STX8, RTCB, HUWE1, TIMM13, PEBP1, YWHAZ, SERPINH1, PSMC4, LRRC8A, TMEM43, APTX, ACTR1B, RAB2B, RPL11, NSDHL, PDCD10, MED16, MAGED2, NLE1, TREML2, RPS2, BTF3, PKP4, RAD21, YKT6, IST1, MOSPD2, SPCS2, PIK3C2A, WDHD1, TARBP2, EGFR, NDUFS5, MCM5, COX7A2, EXOSC1, NIF3L1, KHDRBS1, COPB2, PSMC5, PPIL2, NAPA, HAT1, BLOC1S1, RRAGB, MRTO4, DNAJC11, PRKCQ, PDE12, NUP42, MT-ND4, MCM10, RPS13, HNRNPLL, BTF3L4, ATP6AP1, MORF4L1, NFRKB, EMC3, NECTIN2, ARPC1A, RICTOR, PIGK, AP3D1, PSMA1, NBN, SDHC, RPL8, INTS11, SPTLC1, SPTBN1, HADHB, SYF2, ALCAM, ACO2, HSPA5, RPP21, COPS7B, AP1B1, PHC2, MYCBP2, GIPC1, MBNL1, RAB2A, ATM, RPL35A, MRPL11, RPL5, RBM7, IQGAP3, PPP1CA, RPS20, RPRD1B, ESYT1, RBM22, RPS27A, MED12, MT-CO2, PALS1, CYB5R3, RPSA, PSMD12, MRPS9, WDR59, DAP3, PSMD1, OSTM1, MRPS6, CBX4, PIGT, RAP1B, API5, VPS52, GTPBP4, MUTYH, EIF2D, PRKCD, SNX5, CD9, NOC4L, MED30, ZDHHC17, MT-ATP6, AP3M1, MIA3, NUSAP1, DPCD, DDOST, ATP1B1, H4C6, TSPAN3, RAB9A, PLEKHA7, PGRMC1, CTNND1, EIF5A, SURF4, HSD17B4, LSM6, GBF1, ERG28, SLC3A2, OSTC, EFTUD2, PPP1CB, MRPS25, ZCRB1, RPL35, PFKP, ANKRD28, WBP11, DDX49, CNOT1, IPO5, GTF2H2, COX4I1, ARF3, SMARCD1, SCAMP2, NDUFB4, PES1, TRAM1, MTX1, SRP72, RBMX, CARS1, LDHB, BET1, DKC1, EXOSC4, ACBD5, PIK3R4, IGF2R, EXOSC3, CTNNA1, ATP5MK, PABPC3, ATG9A, DDX5, RPL15, NOP58, SEC61A2, MAGT1, SH3GLB1, STX4, PDCD6, MZT2B, HSP90AB1, TIMP1, PNKP, GOLGA3, MCTS1, MRPS24, UBA1, HMG20A, IPO9, YTHDC1, SUN2, SLC16A1, ARPC2, MAGED1, FLNA, HDAC2, MRPL39, FBL, FKBP1A, EIF3F, SLC2A4, ALG1, STOML2, GNG5, NDUFA11, SEC23A, NME1-NME2, TOMM5, TRMT112, DDX39A, FCF1, WDR48, ARCN1, PTGFRN, PEF1, LRRC41, GPS1, MRPL54, MSH2, SLC12A2, COXFA4, DCTN1, KHSRP, SELENOS, DDX17, PSMB2, PSEN1, PSMD2, RPS26, TOMM6, SF3B6, CREBBP, GEMIN5, ACTR2, SEC31A, P4HB, XPC, CHD1L, P4HA1, PDS5A, CEBPZ, COIL, RAB10, DHCR24, COG1, ABCD1, TMED5, SNRPB2, DSG2, KIF5A, STAG2, TP53, RPL7, TECR, SLC25A5, PRKCI, KRR1, MRPL49, HM13, HSPA8, PSMA4, LARP4B, RUVBL1, CD81, ATP5F1B, FANCI, CSNK2A1, POLE2, MRPS26, RPS10, PRCC, FKBP3, RPL9, PRKAR1A, CCDC124, CYC1, MTA3, AHNAK, LMAN2, DDRGK1, RPS16, HLA-A, EEF1G, DPF2, TRAPPC5, PLXNA1, NHERF2, ZDHHC6, ASCC3, GP1BA, ADRM1, LARP1, GANAB, PPP2R5C, LRRC8E, EIF5, HLA-C, RAB4A, USE1, NPLOC4, RTN4, DAD1, DRAP1, SEC11C, ESF1, LDLR, RPL27, MDN1, WIPF2, SUPT20H, NCLN, RARS1, ALG11, RPL18A, TBP, ORC2, ITPR3, GNAS, VDAC1, PFKL, SPAST, ZC3H11A, DDX21, EXOC7, MICOS13, RPS12, HYOU1, ACLY, MRPL44, COX7C, PIGA, IQGAP1, TRAPPC8, DHX9, TIMM23B, TMEM97, GNAI2, FXR2, AP1S1, ATP1A2, PCBP2, ENO1, VIM, CNOT3, SCD, UGGT1, CORO1B, NEMF, SRC, CDC27, PEX16, ATP4A, IQGAP2, SLC29A3, DCP1B, BYSL, UBTF, SSR3, ECH1, PRKAR2A, NUP214, LRRC8D, STX12, YIF1A, RBM42, XRCC5, HNRNPH2, KRT5, MED15, TPBG, PODXL, ANKLE2, COPG2, VLDLR, SSBP1, RPS11, RAC1, MTA2, UFL1, ITGA2, UQCRC1, SMCHD1, LAMTOR3, ITGB1, EXOC1, POLR3D, PEX13, DDA1, RBFOX1, TNRC6B, ALDH16A1, PSME2, PURB, MKI67, CSNK2A2, GOSR1, VMA21, ABCB10, PDCD11, COPA, RPS15, PTPRS, GOLGA2, RAB6A, MATR3, AIMP1, IMMT, SCAP, DNAJA1, NSMCE3, AP2B1, SAP30, DERL1, CUL5, SRP19, PRKAG1, ITPR2, SLC25A4, SUDS3, SNX12, NOL10, EXOC2, NDUFA9, CTDNEP1, GTF3C1, NRAS, SPAG9, ZC3HAV1, SEC22A, AP2M1, GFM1, ENAH, HSD17B12, NDUFB7, CDK19, DPM3, TOMM34, PSMD9, TMA16, DYNC1H1, FXR1, DNAJC8, CCNK, MYO1C, PEX11B, DCTN4, KDELR2, SNAP29, PRKACB, POR, LRRFIP1, CPT1A, ELOA, SEC24B, SEC22B, DHX33, STARD3, GNL2, DNAJC13, HACD2, MFN2, COX5B, ADAM15, SLC38A9, RAB5C, SLC11A2, WDR3, SMARCB1, FRG1, DDX1, ATP6V1D, NVL, SUPV3L1, ACOX1, POLR1G, CAP1, NCAM1, STX7, PSMD3, ABCD3, CRNKL1, MAEA, LARP4, PLCB3, TAF6, ATP6V0A2, OCLN, SLC2A1, TUBGCP4, RPL23, TOMM22, TADA2B, F8A1, GART, CDK2AP1, SDHB, SNRNP35, AP3M2, POLDIP3, STX18, SRPRA, DDR2, AP3B1, NELFA, ANXA7, LYAR, SDCBP, HEXIM1, AIFM1, KAT2A, NHEJ1, LAPTM4B, RPL30, TSC2, RAB11FIP2, LRP1, PARP1, RPAP3, ATP5PO, SPTBN2, GEMIN4, NIFK, PDIA4, MSN, FRMD6, DNAJB6, SLMAP, RPRD1A, KIF5B, RPS7, SNRPA, VPS45, SPTY2D1, RAB7A, LDHA, EIF1, ATP6V1G1, SAC3D1, RANBP2, SH3GL1, DNAJC2, ATP6V0A1, TSPO, UFM1, VANGL2, ACSL1, DYNC1LI1, HCFC1, BANF1, SMG8, POP4, F11R, PSMG1, RPL13A, RPS18, TMED1, CTNNB1, MUL1, CA2, ALYREF, PRPF8, MARK2, PKP2, CFL1, CHMP6, RHOT1, BET1L, NUCLEOLIN, POMT2, MDH2, EHD4, PPP1R10, ARHGEF2, RPL32, RPS14, POLG, ITGA5, TOR1AIP1, ANKZF1, ACADM, SORT1, PLRG1, SPTLC2, RAB35, EMC7, HSD17B7, NAT10, DDX6, KLC2, DOCK7, NUP50, MSH6, COX5A, HMMR, USP9X, MYH9, HDLBP, PEX14, PKM, CNOT12, YIPF4, UBE2D3, NCAPG2, PRPF19, RAB27A, ATP2A2, AIMP2, STT3A, TFAM, WDR74, VAPA, VTI1A, TIMM8A, POMT1, ABCE1, KRTCAP2, CD151, GNL3, TMED10, PIGS, CWF19L1, EIF2B1, MPHOSPH10, ADD1, RTN1, TES, SLC25A17, THOC5, NAA35, MRPL38, SSR1, CADM1, TASOR, RPL21, ZNHIT6, PEX12, TSLIG3B, HDGF, RPN1, GYG1, EXOC3, NOP14, PSMC1, EXOSC10, RPS8, ARF6, NPC1, GNAI1, CPSF6, UBA52, HNRNPH1, POLR2E, RPL13, NDC1, ELAVL1, MED1, MTHFD1, RALA, ADAM10, PUM3, POLR2B, GNA13, CALR, PGAM1, CD276, LLGL1, DIS3L2, MCM4, RAB29, TADA3, ATP11C, CPSF7, CSDE1, VPS35L, RANBP10, VPS29, SNX3, UTP15, CELF1, SEC16A, CYB5B, NOL9, RECQL4, PCID2, RSL24D1, RPL22, NCAPH, VAMP4, RAB14, NSF, MARK3, CARMIL1, PHB1, VPS53, RPL24, COPG1, EEF2, COX6C, PDHA1, MRPL13, EDF1, MRPS17, SYNCRIP, MYH10, HSPD1, UBR5, ESYT2, BID, BAX, COG5, KIF2A, RAB3A, MTCH1, CCNB2, RECQL, CAMK2G, MYO5A, ARL1, RNMT, DNAJC10, EIF3H, SCYL1, PSMC3, TMPO, EHD1, MYO9B, DMAP1, NUP133, RAD50, IK, CS, CD47, CCDC47, RABGAP1, ZMAT5, CRTAP, LAMP2, SMARCA4, APOOL, CHTF18, RPP38, SNX6, DDX46, RPL12, CLCN7, PHKA1, DNAJB11, TSEN34, EIF3L, RHBDD1, DCTN3, NCAPH2, MRPL28, GEMIN8, ILF2, DERL2, PEX3, STT3B, PRKACA, WDR41, TAP1, HNRNPK, CHCHD3, TRIP4, CENPU, SYVN1, FTL, RPS4X, EHHADH, TELO2, CPSF4, PRKRA, YEATS2, RPL10A, RPL17, EPHA4, UQCRQ, TAF15, TUBGCP2, POLR1F, BCS1L, MYBBP1A, SCP2, FEN1, DDX24, MVB12B, ACTB, BSG, VTI1B, EEF1A1, MPHOSPH8, NDUFC2, NUP210, STX10, TMED9, TIMMDC1, PRKAA2, MRPL21, GOLGA7, RHOA, TUBGCP6, CUL4A, SELENOK, INTS5, AGO2, GNG4, EMC6, ERCC6, PSEN2, DYNC2LI1, STARD3NL, ZNF787, PAFAH1B2, HK1, TAF1C, GAPDH, UQCRB, FOXK2, RABAC1, PCBP1, NIP7, MLEC, CLCN5, FIS1, EDC3, RBM15B, BNIP1, SMNDC1, ASPSCR1, CDC23, ATP11B, SEMA4C, AP1S2, EIF3D, ATXN2L, AKAP7, MYH14, NCAPG, FLNB, FSCN1, DDX20, MED19, NHP2, NCAPD3, TIAL1, CDH2, TADA1, GTF3C3, WLS, CDC40, ATP6V0C, ERLIN1, SNAPIN, RPLP2, LYN, ATP5ME, RPAP2, UQCRC2, IPO7, CHMP4B, FH, DNAJB12, DST, RAB8A, SAMM50, MRPL40, GTSE1, CYP51A1, ATP5F1C, SLC7A11, ATP6V1C1, CHD4, STX3, NCSTN, MTOR, KRT10, LRPPRC, PDIA6, SEC62, TEX10, GNA11, MED13, UBL4A, GNG12, MAP1B, PPP2R1A, CELF2, DNAJC7, UIMC1, TRIR, RAC3, ABCB7, CAMK2D, DCP2, PDCD7, MRPS35, ACTR3, ATL1, EDC4, DLST, TOR1A, MRPL47, EPRS1, GNAI3, DIPK2A, UBAC2, ATP8A1, HNRNPA2B1, GSE1, PPFIA1, DDX42, CHTOP, TIA1, AK2, TRAP1, LEMD2, GOT2, AP1G2, ITGB5, TJP1, CD63, ABCB6, HNRNPF, GAK, EIF4A3, SGF29, EMC4, RAB11B, EIF4ENIF1, POLD1, UBXN4, SPCS3, EZR, CCT3, PRPF6, POLRMT, DNAJC1, PSMC2, PLSCR1, PYM1, SMG9, SEC63, PTGES2, ZFR, PGK1, RAN, CHMP2B, GNG7, CENPQ, PTPN2, KRT2, SSR4, FTH1, FLOT1, HTT, LAMP1, PEX2, VAMP8, DNAJB14, NDUFB9, OCIAD1, DDX18, MRPL10, PRKDC, PIGU, KRT1, PTPN1, PPIB, VCP, GYS1, NAA50, SCARB1, UBA5, CHMP2A, PHB2, BUD31, CD2AP, GNAQ, COX7A2L, RAB5A, SUPT3H, EIF3G, ATP6AP2, XRCC6, LARP7, RRP9, XAB2, VPS26A, PABPC1, GET1, EIF1AX, APOO, KIAA2013, CYBA, NDUFAF4, ATP5PD, ARMC8, PTBP2

Column: mmc4.xlsx-Supplemental_Table_S3-query_term
Caption: Supplemental Table S3
Genes (1265): MYO5A, RAB2B, CFL1, PDE12, OSTC, PIK3C2A, GOLGA2, PIGQ, POLRMT, PLXNA1, AMFR, POLR2E, MRPS17, MED12, OXA1L, SLC29A3, UBTF, TUBGCP3, ATP6V1E1, SPTLC1, SEC61A2, YEATS2, PTPRS, NUP133, SMCHD1, DDX20, ORC2, VDAC2, LRP1, ERCC6, QARS1, UBE2I, UBA1, SF3B6, ITGA5, ATG9A, HAT1, CRNKL1, PIK3R4, LRWD1, MAGED2, CTDNEP1, RPS13, CDK2AP1, PDIA6, RAB11FIP1, EIF2S1, NOP14, STOML2, COPB1, YIPF3, DOCK7, CARMIL1, PRPF6, RPL27, SSBP1, FCF1, RABAC1, SLIRP, LLGL1, CUL4A, VMA21, BLOC1S1, DNAJC7, COG5, AP2A1, SYP, SYF2, CHMP2A, ACLY, BNIP1, CRTAP, MPHOSPH10, EEF1G, EHHADH, NDUFB10, COG2, BYSL, MRTO4, ANKZF1, DNAJC8, CAMLG, CNOT2, RPL24, ZNF512B, DDX46, PARP1, SAC3D1, ITGB5, BSG, PRKRA, TP53BP2, ALCAM, ATP6V0A1, SRP19, DNAJA1, ZFR, AKAP7, PTBP1, TAF15, TMED1, NDUFS5, MAEA, EDC3, ARL1, DCP1B, TUBGCP2, AFDN, ASPSCR1, BANF1, PLSCR1, SLC25A5, HMMR, GTF2H2, IST1, TIMM17B, RAB9A, MCM7, MRPL13, ESYT2, TASOR, RABGAP1, GET1, TRAPPC8, CYBA, HNRNPK, APH1A, CHTOP, SCYL1, NECTIN2, DAP3, TIMMDC1, SLC25A17, ATP5ME, MYBBP1A, PDCD6, COPA, NAA35, HSP90B1, TTI2, ENAH, ILF2, EPRS1, MVB12B, RAB1A, RHBDD1, SH3GLB1, NFRKB, NOP58, ARPC2, GEMIN5, EIF2B1, PCBP2, VKORC1L1, BCS1L, TUBGCP6, EIF3F, FEN1, DNAJC2, TIA1, MUTYH, RPS12, CYC1, DHX33, CANX, FRMD6, RPAP2, NDUFC2, IQGAP2, MICOS13, POLR3D, OSTM1, YTHDC1, RAB7A, PUM2, PSMD2, VPS33B, RPAP3, GNL3, KIF5B, RPL18A, POLR3C, PGK1, BTF3L4, UQCRB, EXOC1, MFGE8, SNAP29, VCP, HSP90AA1, HNRNPH1, CDC23, CPSF4, SPAST, DDX18, HUWE1, EPHA4, MED30, IQGAP1, MRPS9, HEXIM1, ESF1, ADAM15, LYAR, LRRC8E, BID, RHOT1, PLXNB2, PTGES2, SEH1L, DYNC1H1, KIAA2013, COG1, FKBP1A, CHCHD3, RPS26, AP1M1, NVL, EXOC7, ALG9, ACOX1, GYS1, CSNK2A2, ITGB1, FTH1, CHD4, DERL1, DAD1, WDR5, DLST, POMT2, TAF6, DDX52, ATP1A2, TRAPPC5, RPL27A, VPS26C, KLC2, RPL35A, ACBD5, SRP72, IGF2R, AP1G2, PKP4, PHB1, UTP18, MZT2B, POR, IRAK1, FIS1, SNX6, APOO, VPS35L, KDELR2, PKP2, UQCRC2, LARP4, MORF4L1, UQCR11, MPC1, APOOL, NAA50, SCAP, EXOC3, DDR2, PEBP1, EIF3D, WDR41, PGRMC1, POLD1, SLC2A8, CPSF6, VPS51, RPS2, RPL30, PSMA1, DRAP1, CHMP6, BET1, CD63, CHMP2B, LAMP1, CADM1, CCNB1, CCNB2, CORO1B, VBP1, RER1, HLA-A, ITGA2, GNG5, TRAM1, TIAL1, CDK5RAP2, LARP1, TADA2B, GFM1, KDELR3, MBNL1, PFKFB3, CCDC124, PDCD7, SRPRB, ARF6, DPCD, DDX5, MOSPD2, FBXO17, RPL32, LRPPRC, TSLIG3B, PSEN1, LAMP2, TEX10, CDH2, MDH2, WDR3, RPRD1A, NDUFA9, MSN, DDX17, PEX3, ELAVL1, BTF3, PAFAH1B3, RPL7A, HYOU1, PSMC5, RECQL, EPB41, STX16, TADA3, MRPL39, PRKDC, COPG1, COX7A2, PKM, CALR, PSMB2, ACTR3, VANGL2, NUCLEOLIN, DCAF13, SEC24A, ORC4, LSM4, NUP58, MYCBP2, PEF1, STT3B, YIF1A, WAPL, YWHAZ, SUPT3H, PPP1CB, PSMD1, PRKACA, RICTOR, FAM8A1, GART, DYNC1LI2, PRPF19, HNRNPF, CLASP2, UBA52, NLE1, PPIH, SLC16A1, UIMC1, HCFC1, COX5B, EIF5, PPFIA1, DNAJB14, MRPL10, MED15, SSR1, SACM1L, RPL36, EMC3, NHP2, PPIL2, PLCB3, SNAPIN, PA2G4, DDOST, H4C1, RAC1, SDHC, DOCK1, ATXN2, RAB5A, AP2A2, XRN1, CNOT3, ARMC8, YWHAH, RPF2, GTF2H1, GTF2E2, LAPTM4B, RPL10L, UQCRQ, AP3M1, IPO4, RHOA, MLEC, MRPS25, NAA15, VAPB, SCD, GSE1, POLDIP3, ADAR, DDX39A, MMGT1, HTT, SEC23A, RPS11, MDN1, RC3H1, RANBP9, F8A1, MTA1, TELO2, CAMK2G, LIMA1, GTPBP1, RPS27A, GPAA1, DPM3, COX7A2L, BET1L, HSD17B4, SNRNP35, SEC22B, SELENOS, TARBP2, DNAJC13, SNX3, FOXK2, MRPL49, PHC2, HSPA5, MCTS1, GTPBP4, VPS26A, RAB29, HDAC2, CELF2, RPL28, MTA2, CEBPZ, TUBGCP4, C1D, MLC1, ERLIN1, EDC4, LAMTOR3, TRUB1, EFTUD2, ZNHIT6, GYG1, UTP15, CNOT1, FTL, SUDS3, EIF4ENIF1, TAF1C, UQCRH, RPS14, YWHAQ, AGO2, HSPA8, PGAM1, AP3M2, ING2, DNAJC10, RPSA, HDLBP, MRPS18C, NDUFB4, BCL2, RPS10, PTPN1, POLE2, KMT2A, AP1S2, TRIP4, HADHB, ANKRD28, UBXN4, RAB4A, SYNCRIP, RPLP2, SUN2, DIPK2A, NUP42, VPS45, MT-CO2, TSPAN3, GNAI1, LYN, PPP2R5C, NDUFB9, SUPV3L1, COX6C, NSDHL, CD276, AFG3L2, NDUFA11, HSPD1, MRPL1, LRP2, TRAP1, HK1, VLDLR, ADAM10, STX6, PIGS, PDCD11, MTHFD1, RBM7, GTSE1, FXR2, NCAM1, MAGED1, MYO9B, ATP2A2, NDUFAF4, PHB2, TOMM34, GNAS, CHD1L, ZMAT5, ATP1A1, RNMT, STX7, P4HA1, SPTY2D1, TMED2, MFN2, PCID2, PEX12, VAMP4, EPB41L2, POP4, RPS18, EXOSC4, PABPC1, VDAC3, DDX42, KIFC1, RECQL4, GBF1, SMARCC2, ZCRB1, STXBP3, SMG8, AIMP2, VAMP8, USP9X, VPS53, MIA3, NCAPG2, POLR3F, ERI1, NME1-NME2, NCAPD3, SLC25A4, DPH1, TLN1, HMG20A, ZC3HAV1, FH, ATP1A3, ANXA11, SSR4, FMR1, CREBBP, IPO5, PEX13, MED16, MSMO1, DNAJC1, RPL22, KAT2A, SEC16A, RAB3A, SEC11C, DKC1, TOMM5, THUMPD1, DNAJB11, TIMM13, CAMK2D, IK, DYNC2H1, CLCN5, DNAJC11, ABCF1, DDX6, GNG12, COPS7B, SUPT20H, STX10, SPTBN2, RBFOX1, AP1B1, NEDD4, RAB6A, COX7C, PIGT, STX8, EIF3G, NPC1, ZDHHC6, SURF4, SACK1D, EIF3J, USE1, MAPRE1, RUVBL2, NCAPH, NCAPG, RAD21, ATP5MK, GP1BA, ANKLE2, KHDRBS1, ALYREF, BRD9, MRPS6, GOLGB1, PRCC, RAB1B, SEC22A, SEC63, RPS23, TOR1A, ACIN1, MTX1, GEMIN8, GNL2, SEMA4C, RPS7, NELFA, NCLN, OCRL, ITPR3, STX18, EIF5A, SSR3, DHX9, IMMT, NBN, PPP1CA, ABCD1, TRMT112, PSMD3, ACADM, MPC2, LDHA, THOC5, CNOT12, KRT10, MANF, ELP4, GFAP, PDCD4, NPLOC4, FBL, PSMC4, ATP11C, PVR, ATP5PD, PCBP1, NAPA, GNA13, SLC11A2, JUP, CYP51A1, EXOSC5, POLR1G, NOL9, GOLIM4, CLCN7, NUP50, RTN1, VIM, PDIA4, EMC6, SIGMAR1, EXOSC3, GTF3C3, ATP6V0A2, COPS7A, RRAGB, DERL2, BAX, SPCS1, KARS1, YIPF5, MRPL38, ARPC1A, LDLR, DPF2, ATP5F1C, SNRPB2, VTI1A, RAB6B, XAB2, GNG7, DNAJB6, CWF19L1, YKT6, CENPU, TSEN34, HNRNPA2B1, RSL24D1, PTGFRN, DARS1, EIF1, ADD1, SLC3A2, HNRNPLL, FRG1, SDHB, ARHGEF2, RPS4X, INTS11, RPN1, DNAJB12, DCTN3, MATR3, EEF1A1, UTP14A, COPG2, GOLGA3, FLNA, VPS29, DYNC2LI1, DMAP1, MRPS26, EIF2D, WDR48, STX4, SNRPA, MRPL44, GEMIN4, PIGU, SERPINH1, XPC, SLC7A11, MRPL28, RPL19, TMEM97, TMCO1, EMC1, FLNB, PSEN2, STX3, PRKCD, ATP6V1C1, CS, DCTN4, GNAQ, SEC62, UTP23, GAPDH, HM13, EDF1, RPS9, NHEJ1, SPCS2, PTPN2, SCARB1, TAP1, PHKA1, AIMP1, HNRNPH2, UBL4A, STAG2, ABCB10, ATP6AP2, ITPR2, CALU, SLC12A2, LSM6, RAB11B, LARP7, PEX14, ACO2, UBR5, GANAB, TPBG, NIFK, MKI67, TRIR, MED1, PCYOX1, DSG2, MUL1, MAP1B, CELF1, ELOA, SMARCA1, SGF29, ATP11B, SLMAP, MT-ATP6, AIFM1, PLEKHA7, RBM8A, VPS52, UBAC2, PEX11B, OCIAD1, PPP1R10, EZR, EXOSC10, CDC50A, ATP5PO, NELFE, SPTBN1, CPSF7, ATP6V1A, TIMP1, PTCH1, PRKACB, RPL7, SETD3, WBP11, PAFAH1B2, DDX21, DYNLL1, CDC27, RPL11, CSNK2A1, PALS1, CD81, EMD, PYM1, HSD17B7, RAB14, RBM42, AK2, LDHB, NDUFB7, LMAN2, SLC7A5, RAC3, CCDC47, TIMM23B, IGSF8, ZDHHC17, SMARCB1, PPAN-P2RY11, CARS1, DDX1, COX5A, TJP1, UFM1, ATP6AP1, PRKCI, SAMM50, ECH1, RAD50, P4HB, SMNDC1, NUP214, DIS3L2, SORT1, MTOR, RANBP2, EMC4, TIMM50, TADA1, MTCH1, EEF2, MPHOSPH8, PDS5A, VPS35, NCSTN, ARF3, TRAPPC6B, NHERF2, PIGA, SEC61B, PSME2, SYVN1, RBM22, PSMA4, SCRIB, MCM4, TMED9, STX5, HADHA, CDC40, PSMC1, CAP1, HLA-B, PSMD11, MYH10, RPL35, MAGT1, RAB35, LTV1, MRPL11, MTA3, TIMM8A, PIGK, CNOT10, SELENOK, IPO9, HACD2, POLG, PUM3, OCLN, RAN, VTI1B, MRPL21, SLC2A4, MRPL54, ATF3, PES1, PRKAG1, ADD3, ACTR2, RPS8, EIF4A3, PEX16, SAP30, MRPL53, WDR74, VAPA, RPS20, RARS1, ATXN2L, DDX47, LSM14A, HDGF, STARD3NL, CCNK, ITGAV, SRPRA, PAN3, NDUFA8, TNRC6B, CTNNA1, TMED10, DNAJA2, RPL8, PODXL, EXOSC1, RRP9, LRRC8A, TOMM6, PSMC3, LRRC41, KIF5A, RAB10, UBA5, STAU1, STX12, CA2, UTP4, GTF3C1, TREML2, PRKAR2A, RPP30, MRPS24, DPH2, MSH2, TSC2, RBM15B, SPAG9, RPS16, ESYT1, PPP1R8, MSH6, TOR1AIP1, RPL10, SMARCA4, APTX, CSDE1, GIPC1, UQCRC1, API5, TOMM70, TES, CD9, MIA2, UGGT1, PRKCQ, ELP1, BUD31, CYB5B, RPL10A, WLS, UBE2D3, DNAJC5, RAP1A, SMG9, COXFA4, DPM1, STOM, RPL23, SRC, ECPAS, HLA-C, NUP210, PLRG1, NRAS, PDCD10, DNAJB1, NIP7, GOT2, GAK, PPIB, MRPL47, TOMM40, ANXA2, CEP170, ARPC5L, KDELR1, KRR1, TFAM, DDRGK1, RBM15, EXOC2, SINHCAF, EHD4, MT-ND4, NAT10, CHMP4B, NEMF, RUVBL1, ATP5F1B, CCT3, TMED4, CDK19, CUL5, ATM, DCTN1, MYH14, SNAP47, RAB2A, EEF1E1, NSF, EIF3L, SNX5, EIF3H, ATP8A1, ADRM1, DCP2, PRKAR1A, SPTLC2, FKBP3, LARP4B, XRCC5, ZC3H13, NOL10, CTNNB1, PNKP, TP53, PKMYT1, SNRNP200, ANXA7, RAB5B, AP3D1, RPL12, RAP1B, MVB12A, VRK1, MRPS35, CD2AP, RPS5, GNAI2, DYNC1LI1, ALDH16A1, ABCB6, TOMM22, GNA11, LRRC8D, PSMC2, PTBP2, EMC7, XRCC6, GNG4, FLOT2, MRPS34, ALG1, HSD17B12, PHKB, ABCE1, ZZZ3, OGDH, F11R, DHCR24, NUMA1, PURB, SEC31A, PFKL, FXR1, MARK2, TAF9B, ATP6V1G1, PRPF8, UQCRFS1, PFKP, AP1S1, RPL13, ATL1, SEC11A, TECR, DDX49, AP3B1, XRCC1, ATP6V1B2, AHNAK, RPP21, RTCB, WIPF2, CPT1A, RPL21, CENPQ, AP2M1, COIL, TSLIG2, COPB2, ACTR1B, ARCN1, RAB11FIP2, FANCI, SNX12, PSMG1, STT3A, SLC2A1, MYH9, ABCD3, TMEM43, MCM10, ETFB, CTNND1, TIMM44, ACTB, CCDC93, SEC24C, RCL1, NOC4L, CHTF18, GATAD1, EGFR, FLOT1, MCM5, POLR2B, TNPO1, DST, PDHA1, ATP1B3, SCP2, PEX2, MYO1C, KIF2A, SMARCD1, NDUFA13, ASCC3, POMT1, PABPC3, CD47, PSMD9, CYB5R3, KHSRP, RTN4, SPCS3, TBP, HSP90AB1, ATP1B1, HEATR1, AP2B1, PRKAA2, NCAPH2, SCAMP2, GOSR1, TMED5, ARPC4-TTLL3, WDR59, SEC24B, MED13, KRT5, DDA1, SLC38A9, KRT2, LEMD2, IPO7, KRT1, TSPO, MED19, RPL9, TPTEP2-CSNK1E, GPS1, ERG28, FKBP4, CBX4, BAG6, VDAC1, DDX24, GOLGA7, TMA16, RPL18, RPL5, PPP2R1A, RPS15, ATP6V0C, NIF3L1, RBMX, RAB5C, EHD1, DERA, ATP4A, ENO1, ALG11, MARCHF6, GNAI3, IQGAP3, RPL13A, ABCB7, FSCN1, NUSAP1, VAMP3, INTS5, RPL15, ACSL1, NDUFB1, HSPE1, NSMCE3, CD151, POLR1F, SH3GL1, EIF1AX, NAA25, MARK3, LAMTOR1, PSMD12, NDC1, RAB27A, UFL1, RANBP10, LRRFIP1, ZNF787, STARD3, RAB8A, RPL17, RALA, COX4I1, DSP, YIPF4, ATP6V1D, RPRD1B, RPP38, TMPO, KRTCAP2, WDHD1, MRPL40
